Paper: PMC12026453
Source: Rummagene, which extracts columns of genes from supplementary tables. Genes are given as human symbols even where the study used another organism, and not in the table's order.

Column: ac9-12-e01659.nxml-Table_2-Gene_mutations
Genes (5): APOA5, APOB, CASR, CLDN2, PRSS1
